Gene lists read by software from the paper's tables and supplementary files (Rummagene). Names were converted to human gene symbols, whatever the organism studied; row order is not kept.

Genes (12): ATP7B, CDKN2A, DLAT, DLD, FDX1, GLS, LIAS, LIPT1, MTF1, PDHA1, PDHB, SLC31A1
Column: DataSheet1.DOCX-0-Sample_data; DataSheet1.DOCX-1-E-MTAB-3123
Caption: Click here for additional data file

Paper: PMC10330702
